Paper: PMC8042357
Gene lists read by software from the paper's tables and supplementary files (Rummagene). Names were converted to human gene symbols, whatever the organism studied; row order is not kept.

Column: 13287_2021_Article_2302.nxml--Gene_rat
Caption: A total of **2**  Specific primers used in this studyIL-1IL-6CD206PDGFBVEGFATGF-βGAPDH
Genes (13): GAPDH, VEGFA, NOS3, FGF2, BGLAP, ACVR1, BMP2, BMPR1B, SPP1, BMPR2, IBSP, BMPR1A, VWF

Column: 13287_2021_Article_2302.nxml--Gene_mouse
Caption: A total of **2**  Specific primers used in this studyIL-1IL-6CD206PDGFBVEGFATGF-βGAPDH
Genes (6): MRC1, VEGFA, IL1B, IL6, GAPDH, PDGFB
